Paper: PMC5342424
Source: Rummagene, which extracts columns of genes from supplementary tables. Genes are given as human symbols even where the study used another organism, and not in the table's order.

Column: oncotarget-07-55377.nxml--Function_analysis_IPA_Fish_Exact_test_P-value_0_05
Caption: The functional annotation analysis results for the representative candidate genes is shown in Table **2**  Functional annotation analysis using IPA, GO, and HPA databasesIRF9XRCC1MRI1MED12MGLLERCC1RAD9AC2CD3ATF7KDM5AUSP18TULP3IFIT3
Genes (13): XRCC1 TULP3 KDM5A MGLL ERCC1 MRI1 IFIT3 USP18 ATF7 RAD9A MED12 IRF9 C2CD3

Column: oncotarget-07-55377-s003.docx-0-SYMBOL
Caption: p<0.005 using the Wilcoxon rank sum test from totally 22011 genes, as shown in **Supplementary Table S2**
Genes (97): IFI44 RASGEF1C HERC6 H4C7 DMRTA1 TINAGL1 ZFP28 RSAD1 CCDC77 TRIM21 OR52H1 ERCC1 XRCC1 MTFMT MED12 DNAJC9 DNAAF4 EPHB2 ZNF529 TRDMT1 FHL5 TIAM2 TAB3 PHKA2 OR10A2 TAS2R19 MGLL USP28 PHF11 HERC5 USP18 DDX60 BAZ2A PABIR3 MED31 DYNLL2 ARMC9 GRK4 TCTN2 CASQ1 RAB8A MRPS6 FOXJ2 PCDHB13 RIBC1 TTC23 FMR1 KDM5A IRF9 ZNF550 NTNG1 CMC4 ZNF214 IGF1R IFI6 FBXO40 SAXO6 IFI44L CAMK2N2 UNC119B OAS2 ATP7A PHF8 ZNF266 PARP12 RAD9A TAF1 ABRAXAS1 U2AF1L4 ZNF563 SLC25A14 DACT1 PKD1L1 ZNF471 LRRTM1 ZNF256 APBB3 C1GALT1C1 CEP83 KIAA0753 AP1M1 NAF1 OAS1 OAS3 MRI1 RIGI UBQLNL ATF1 AMER1 SHFL IFIT3 IFIT1 ZNF701 TULP3 ATF7 DHX58 C2CD3
